Source: Rummagene, which extracts columns of genes from supplementary tables. Genes are given as human symbols even where the study used another organism, and not in the table's order.

Genes (35): MAP3K3 MAP2K7 MAP4K3 MAP3K13 RIPK1 MAP3K5 MAP3K20 MAP2K3 STK39 MAP2K6 TNIK MAP4K1 TAOK3 MST1 MAP3K6 MINK1 MAP3K2 FGR BLK MAP4K2 MAP2K4 MAP3K10 MAP4K5 MAP3K4 MAP3K9 PAK1 TAOK1 TAOK2 PTK6 SRMS MAP4K4 MAP3K15 MAP3K11 OSR1 MAP3K1
Column: elife00969.nxml--Gene_Name; elife00969.nxml--Unnamed_0
Caption: Quantitative competitive binding assays reveal additional kinase targets of vemurafenibDOI: http://dx.doi.org/10.7554/eLife.00969.012MAP3K5MAP3K6BLKBRAFPTK6MAP3K12FGRMAP4K1MAP3K13MAP3K1MAP3K15MAP3K2MAP3K3MAP3K4MAP4K2MAP4K3MAP4K4MAP4K5MAP2K3MAP2K4MAP2K6MINK1MAP2K7MAP3K9MAP3K10MAP3K11STK4OXSR1PAK1RIPK1SRMSSTK39MAP3K7TAOK1TAOK2TAOK3TNIKZAK

Genes (38): STK39 RIPK1 MAP3K13 MAP3K12 STK4 MAP3K3 MAP3K11 MAP3K6 TAOK2 MINK1 TAOK3 MAP3K1 MAP3K10 MAP4K1 MAP4K3 MAP3K9 MAP4K2 MAP4K5 BRAF MAP2K6 MAP2K7 MAP2K3 BLK TAOK1 SRMS MAP3K7 MAP3K4 PTK6 MAP3K20 MAP3K2 TNIK MAP3K15 MAP3K5 MAP4K4 OXSR1 PAK1 MAP2K4 FGR
Column: elife00969.nxml--Entrez_gene_Symbol; elife00969.nxml--Unnamed_1

Paper: PMC3814616
